Paper: PMC12165854
Gene lists read by software from the paper's tables and supplementary files (Rummagene). Names were converted to human gene symbols, whatever the organism studied; row order is not kept.

Column: 41588_2025_2190_MOESM4_ESM.xlsx-Suppl_Table_5-Unnamed_1
Genes (11): CBR3 CHAF1B DOP1B DYRK1A ERG ETS2 HLCS MORC3 PIGP TTC3 VPS26C

Column: 41588_2025_2190_MOESM4_ESM.xlsx-Suppl_Table_6-Unnamed_19; 41588_2025_2190_MOESM4_ESM.xlsx-Suppl_Table_6-Unnamed_20
Genes (14): CBR3 CHAF1B CLDN14 DYRK1A ERG ETS2 HLCS KCNJ15 KCNJ6 MORC3 PIGP RIPPLY3 SIM2 TTC3

Column: 41588_2025_2190_MOESM4_ESM.xlsx-Suppl_Table_11-Supplementary_Table_11_Genes_sequenced_on_myeloid_panel
Genes (32): ASXL1 ATRX CBL CBLB CBLC CEBPA CSF3R DNMT3A ETV6 EZH2 FLT3 HRAS IDH1 IDH2 JAK2 KIT KRAS MPL NPM1 NRAS PDGFRA PHF6 PTEN RUNX1 SETBP1 SF3B1 SRSF2 TET2 TP53 U2AF1 WT1 ZRSR2
